Paper: PMC10618371
Gene lists read by software from the paper's tables and supplementary files (Rummagene). Names were converted to human gene symbols, whatever the organism studied; row order is not kept.

Column: 223_2023_1141_MOESM3_ESM.xlsx-coloc_Bayes-Unnamed_12
Caption: Supplementary file3 (XLSX 484 kb)
Genes (29): SLF2, NDUFB8, SCD, PKD2L1, TLX1, MRPL43, TWNK, SLC25A28, CPN1, BLOC1S2, KAZALD1, PDZD7, GOT1, CUTC, HIF1AN, CWF19L1, LZTS2, COX15, SEC31B, ENTPD7, CHUK, SFXN3, WNT8B, NKX2-3, SEMA4G, ABCC2, PAX2, ERLIN1, DNMBP

Column: 223_2023_1141_MOESM3_ESM.xlsx-SMR-Unnamed_1
Caption: Supplementary file3 (XLSX 484 kb)
Genes (31): BLOC1S2, ENTPD7, SLC25A28, LZTS2, GOT1, PKD2L1, SFXN3, CWF19L1, SEC31B, SCD, SLF2, KAZALD1, NDUFB8, PDZD7, ABCC2, HIF1AN, WNT8B, CUTC, CHUK, DNMBP, CNNM1, NKX2-3, TWNK, CPN1, PAX2, COX15, LBX1, ERLIN1, MRPL43, TLX1, SEMA4G

Column: 223_2023_1141_MOESM3_ESM.xlsx-SMR-Unnamed_3
Caption: Supplementary file3 (XLSX 484 kb)
Genes (30): SEMA4G, GOT1, ENTPD7, SEC31B, KAZALD1, ABCC2, WNT8B, BLOC1S2, SLF2, LZTS2, MRPL43, CPN1, TLX1, COX15, CUTC, SCD, NKX2-3, PAX2, DNMBP, HIF1AN, CNNM1, SFXN3, ERLIN1, NDUFB8, CHUK, PDZD7, LBX1, PKD2L1, CWF19L1, SLC25A28

Column: 223_2023_Article_1141.nxml--Genetic_location
Caption: two SHIP cohorts, and the results were combined in a meta-analysis. This analysis, including **2**  SNPs associated with stiffness index after correction for multiple testing. Results from the meta-analysis combining SHIP-START-2 and SHIP-TREND-0 (n = 5665)CPED1/WNT16WNT16LOC101927709/EN1JAZF1PKD2L1SPTBN1GPC6TMEM135DISP1/TLR5LOC101929128/ LOC107986914CCDC170JAG1SMG6PDE8AWLSLOC102724072FAM210ALYZL2/ZNF438RHPN2RPS27P4/CTNNB1LOC107986952LOC105369890LOC105373949AHNAKEN1/MARCOCEP120/CSNK1G3LOC101927668RREB1IDUASEM1CORO6ZBTB17AKAP11/LINC02341LOC100420103/SEPTIN5FBLIM1LINC02764/LOC124902757RHPN2/GPATCH1ASS1/LOC100272217DOT1LLLGL2SORL1/MIR100HG
Genes (22): JAZF1, DOT1L, SMG6, LLGL2, TMEM135, GPC6, CORO6, FBLIM1, PDE8A, ZBTB17, WLS, IDUA, RREB1, AHNAK, WNT16, PKD2L1, MIMS1, CCDC170, SEM1, JAG1, RHPN2, SPTBN1

Column: 223_2023_1141_MOESM2_ESM.docx-4-Gene; 223_2023_1141_MOESM2_ESM.docx-4-Ensembl_ID
Caption: Supplementary file2 (DOCX 23 kb)
Genes (5): EN1, JAZF1, WNT16, SCD, PKD2L1
